Paper: PMC10979608 (part 1 of 3)
Gene lists read by software from the paper's tables and supplementary files (Rummagene). Names were converted to human gene symbols, whatever the organism studied; row order is not kept.

Column: 13059_2024_3219_MOESM2_ESM.xlsx-UP-Differentially_expressed_DE_genes_between_fixed_and_fresh_human_peripheral_blood_mononuclear_cells_PBMCs_considering_all_cell_populations
Genes (755): IL2RB, DGKZ, TXK, MRPS5, PTPRA, DDX39B, TGFB1, TSLIG2, TRRAP, SYTL2, DNAJC21, SAMD9, CEP78, ITGA4, KLHDC4, PLEKHF1, DCAF8, STIP1, PNRC1, NOL7, SLC20A1, COX20, CAND1, SIGIRR, PNKP, URI1, PRDM1, RAPGEF6, DSTN, HP1BP3, RETREG3, ATF6B, TES, MYO1G, MBP, SSR4, SNRNP200, GTF3A, SRSF10, PRDX5, REL, GATAD2A, ICAM2, CCDC82, CD7, TMEM131L, STX17, DAZAP1, C9orf78, HSP90AB1, PSENEN, SLC4A7, CCL5, CDK11A, DDX46, SH2D2A, CD99, RAB2A, ZNHIT1, SELENOK, EDF1, SSBP4, HDAC7, H1-3, DHX16, CDC37, COX6B1, TAF10, PDE4D, CISD3, INO80D, SEC62, ZC3H18, AKR1C3, U2SURP, ATAD2B, PPIB, FGD3, PTMA, HERC2, SUPT5H, WTAP, APOBEC3G, CHD6, PDIA4, POLR2G, DNM2, CTSW, SGSM3, STAT5B, H2AZ1, SNRPA1, RPS27A, TCF25, TRIM73, SIPA1, PHF14, CLEC2B, BTN3A2, LRCH3, ITCH, CTSC, PPIL4, H2AZ2, MAML2, BTN3A1, ITGB1BP1, ITGAL, CIB1, ZNHIT6, GZMM, BRD8, RNMT, MRPS22, MYL12A, UCHL5, EXOSC8, SCP2, GLRX5, SNRPD2, B3GALT4, PLCG2, ACAA2, EPC1, THOC3, IRF1, PRPF6, MIF, FAM204A, C21orf91, GUK1, GYPC, DERL1, NUDCD3, PTPN12, STIM2, BRK1, DDHD1, TMBIM4, ERICH1, UBB, AKT3, SYTL3, ARHGEF3, PSIP1, CD52, ZRANB2, CYBA, DDX52, TUT4, RPS26, VPS13A, TMEM126B, TNRC6A, PABPN1, KIN, ADIPOR2, LTB, RAB8A, SUMF2, NSD3, IFITM2, NCR3, UXT, ARIH2, SPCS2, NDUFB3, MAZ, ZNF830, UPF2, DIDO1, SYF2, H1-2, STAT3, PAIP2, ZC3H8, BBLN, DDX18, PFN1, KLRD1, NAP1L4, ANAPC11, R3HDM2, GPRIN3, GZMA, CCDC66, BCL7C, PLAAT4, H1-4, RAB8B, CX3CR1, AAK1, MAX, UQCC4, KLRF1, STK26, THOC7, PPIE, TLE5, GNLY, TMPO, BSG, PRMT2, FYTTD1, APBB1IP, FKBP3, CCL4, HYCC2, SRRM1, UBE2F, PPIA, OXNAD1, SLC44A2, MT-ATP8, ATM, RNASEH2B, H4C3, STX16, CUL3, CTDSP1, EIF5B, SENP7, SYNRG, CHST12, CHURC1, SDF4, NKG7, MRE11, PRP4K, SNRPD1, BRMS1, CDC42SE1, HLTF, SKP1, PDAP1, RNPC3, TTC14, BTG1, IL7R, PFDN2, TRIM28, NUB1, NOC3L, CNOT4, RORA, ESF1, CWF19L2, GPBP1, MGMT, SYNC, EIF3G, TMEM160, CHMP4A, PSME2, MRPL54, ABCF1, PDCD5, SP140L, DECR1, ZNF302, PPP2R5C, PPIL2, ANKLE2, FBXO3, RAPGEF1, TM9SF4, MRPS33, SMU1, TRIM22, RBM25, PGP, B2M, NDUFA6, YWHAZ, CD96, DYNC1I2, DNAJC1, AP3M2, CIRSR, CDK5RAP2, PSMB8, ARL14EP, ADD1, ACAP1, TSLIG1, MYOM2, CASP8, SUDS3, CCDC85B, DHRS7, AP1G2, CUL2, CWC25, NCOA7, SACM1L, SRBD1, MNAT1, LIMD2, HBB, SMG6, CIAO2B, RBBP7, H2AC20, NPAT, POMP, SIKE1, SNRPB2, MAP2K2, CHD9, IL27RA, SSR2, RASSF1, CTDSPL2, ARAP2, ARHGAP45, CDK2AP2, DDX23, APOBEC3C, EIF3J, SPCS3, STK17A, LUC7L, IRF2, PPP1R18, NFATC2, KLF2, USP28, TULP4, FNBP1, USP34, CDC40, SMC1A, ESCO1, CALCOCO1, GPS2, CD63, CXXC5, IL32, PDCD7, TFDP2, CBX3, IGF2R, COPE, TCEA1, PPDPF, UBE2G2, ATP9B, PSMA3, POLR2J, GIMAP7, PDK3, CREBZF, CEMIP2, RAC2, HMGN1, UBE2V1, SNX6, RPA2, RABEP1, CCNH, IFT25, CWC15, GPR65, ITK, LIX1L, ZC3H6, COX19, FAM107B, ATP5PO, ANKRD49, GZMK, MICOS13, PDIA3, CDK12, RAP1B, EZH1, VPS4B, CSNK1G2, MATK, NUCKS1, RPAP3, PNN, DENND2D, TARDBP, RBM22, MCTS1, ANXA6, SKAP1, GFUS, SHOC2, CLIC3, KLRB1, LIME1, BRD7, SPTAN1, SPON2, GIMAP4, MT-ND2, TPM4, DNAJA2, BST2, HMGN3, SAMD3, SLTM, PBXIP1, LBR, PAXBP1, NMI, CFAP97, GLYR1, MRFAP1L1, MESD, USP14, SEPTIN7, RABAC1, KLF13, PAFAH1B1, TMEM223, NSUN6, SEM1, RBM8A, SART3, SLFN12L, GLOD4, GNPTAB, CD3E, CRLF3, KRTCAP2, SFI1, NDUFA12, POLR3GL, CD247, CCT6A, CXorf38, CD3G, RNF126, TAF15, ODF2L, CHD2, SRSF1, XPC, NEDD8, MT-ND4L, CD53, YTHDC1, TBC1D22A, ATP5IF1, IWS1, ATP5MK, MLLT6, FKBP11, FRG1, PKN1, KLRK1, ACTN4, NDUFAB1, ETS1, BZW1, TMEM230, LUC7L3, KLRG1, MED4, YPEL3, LLPH, CEPT1, UBALD2, RNF4, IFITM1, FOXJ3, LPCAT1, MRPL41, SMAD4, RNF7, POLR2K, PTGDR, SRRM2, ZNF148, MYL12B, OSTF1, EPB41, STUB1, PKN2, UFD1, LBH, ZBTB20, PRPF8, POM121, CD47, API5, MT-ATP6, ZBTB11, RINL, BACC1, SYNE2, TGFBR1, DYNC2I1, ESYT2, SKIC3, N4BP2L2, CST7, NOM1, MITD1, CNOT6L, CHD3, ARL4C, C1D, SRP14, RASAL3, GBP5, C12orf75, SUPT16H, UFC1, UPF3B, PDXDC1, UBXN4, MTIF3, HMGB1, CEBPZ, CSNK1D, CNPY2, IL2RG, TOP1, PSME1, GZMH, TM9SF3, SRI, CEP164, SHPRH, VPS36, RNF19A, VAV3, TAF1D, PPP2R2D, ATXN7L3B, PARP8, KRT10, HBA2, EPM2AIP1, GPATCH2, RPS6KA1, DNAJC8, KNOP1, PAXX, ATAD1, HSPD1, LASP1, SART1, MBTPS1, VTI1A, SPG7, NDUFB10, GIMAP5, SARNP, NDUFB9, KIF2A, CD2AP, RASA3, THOC1, MT-ND6, ATP6V0E1, RPS10, XRCC5, SLC25A45, SELENOH, HEATR5B, RNF167, ABHD17A, TXNIP, MPHOSPH8, TLK2, EVL, MT-CO2, TRAPPC1, HSH2D, ARPC5L, SLC39A10, CD2, MYBL1, MCPH1, OGT, CDK11B, XPA, CFDP1, SRPRA, RSRC2, PTPN22, GTF2B, ZNF91, HNRNPA3, OGA, TMEM120B, RBM33, POGZ, CCDC12, ATP5PF, NSMCE4A, SURF6, CCDC88C, GNG2, RHOF, MARCHF6, PPP6R3, PRF1, FAM133B, GRIPAP1, UBE2M, HBA1, MT-ND5, TRIM44, SPCS1, SEMA4D, STAG1, KANSL1, SEC61B, WDR82, COX6A1, PIK3CD, CD300A, UBTF, LY6E, LYRM2, ZC3H15, DCAF5, DDX21, PIP4K2A, COX6C, TECR, GPATCH11, ZRSR2, SYNE1, HNRNPA2B1, FAM3C, NSA2, FGFBP2, TCEAL8, SAFB, SET, ORMDL1, RSRC1, NDUFB7, TRAPPC10, PUM3, ATP6V1E1, GON4L, PSMD12, HOPX, RFC1, GZMB, PRKACB, PHAX, RO60, NASP, SUPT4H1, ZNF276, CARD16, RERE, HCST, PRKCH, FUBP1, AP3B1, FCGR3A, PARK7, GLS, NR1H2, STAT4, WDR70, NUCLEOLIN, UQCR10, APRT, KDM4C, MT-CO3, TMA7, EFHD2, RAB1B, RNF169, FXYD5, DYNLRB1, TBCA, CHCHD2, CYTH1, PTPN4, IK, EIF2S2, KMT2B, CENPC, CD160, NCK2, ACBD6, TPT1, ANP32E, PPP1R14B, CDC14A, BANF1, ARGLU1, MTSS1, SMNDC1, PTGES3, SDHAF2, ATRAID, MT-ND4, SEPTIN1, PIBF1, TRNT1, LONP2, SPATA13, CCNG1, COX5A, CALM1, NDUFC2, LYAR, DNM1L, CRIPT, BRD9, PYHIN1, SCAND1, C1orf21, TRIM52, SELENOW, STOM, DRAP1, CMC1, H1-10, DGKA, ZMAT2, SNRPD3, DHX15, HMGB2, DHX38, RSBN1L, APMAP, NDUFV2, STK38, EHD1, JAK1, GNG5, MRPL20, MT-ND3, SPAG9, SNRPB, SSBP1, MYDGF, PLAC8, SEL1L, NDUFB2, DDX24, MT-ND1, RBM39, RNF213, LARS1, PTPRC, NRDC, UBAC1, ATP2B4, UBE2L3, EEF1B2

Column: 13059_2024_3219_MOESM2_ESM.xlsx-DOWN-gene
Genes (1432): MIMS2, PPT1, P2RX4, PLEKHF2, HLA-DRB1, FCGR2A, RPL21, PGRMC1, LY86, TNKS2, MON1B, NCOA2, CHST15, NCSTN, BLTP3B, ATP5F1A, TUG1, POLD4, RNPEP, MYADM, NFIA, ABR, TYROBP, FGD2, CXCR4, RAD23B, SMARCA2, MSRB1, HNRNPA0, TRIM8, NCF2, LARP4B, TMEM205, PSMB3, CPSF7, SNX2, LRRC58, TGFBI, CNIH1, ACOX1, MARF1, MAPRE1, SCAF4, VIM, RCBTB2, EFR3A, TRIM26, CAMKK2, NICOL1, FKBP1A, ACTR2, MCL1, LGALS2, ATG4B, MAP3K11, MFSD1, WDR1, PRKAR1A, ERGIC3, LMO2, RHOT1, NCOA4, STT3B, ZFAND5, TRIM38, MAVS, RGS10, RAB1A, ACLY, SMARCC2, PIGT, CNOT1, VSIR, HLA-C, NEK7, PPP2R5A, CDA, ADAP2, VMP1, DTX3L, PSMD9, NAPA, TKT, SH3KBP1, EWSR1, TSC22D3, YME1L1, BOD1L1, HSPA8, PPTC7, MEGF9, SQOR, TNFSF13B, LILRB1, RAB5C, EIF4H, HHEX, BICD2, CS, SH2D3C, PAPOLA, TASOR, GNG10, MOB3A, CNPPD1, SNX10, RANBP2, TACC1, VEZF1, MT1X, SERINC1, ALDH3B1, HGSNAT, ZFP36, RAB5B, HEXB, SAR1A, HNRNPUL1, NCOR2, RPL28, PIK3CG, NIN, IRF2BP2, STK40, EEF2, SLC30A7, RAB11FIP1, BRD4, RAP2B, FYB1, TNFSF13, POR, USP9X, FAM111A, LPCAT2, TFDP1, AP1S2, YBX1, GNS, CENPB, RUFY3, PEA15, RPL37A, RBPJ, OXA1L, ATP5ME, MYL6, FBXL3, CLEC12A, KDM1B, NAP1L1, WASHC4, FERMT3, NDUFB1, DNAJC13, ARPP19, ADAM17, BECN1, SESN3, RPL23, UBE2R2, DPEP2, LILRB3, HECA, BRI3, RPS14, ATG13, LAPTM5, G3BP1, MLF2, DAP, PBRM1, KIAA0930, ITGB2, AKAP11, CAT, CCDC69, ASGR1, ST8SIA4, TSC22D4, DYNC1H1, PPCS, SP1, NONO, AGO4, ARF4, IQSEC1, FAM91A1, ATF4, PANK3, IBTK, IFI27L2, TMED7, SDHD, RPL11, SMARCC1, TOB2, ATP5F1B, TLE3, YY1AP1, PPP2R5E, MAP2K1, ITGAX, SSR3, RCSD1, CPPED1, S100A10, SSRP1, PLEC, PTDSS1, HAUS4, ATG3, UBP1, HSPA1A, ANP32A, HSD17B11, PSMB9, CREBL2, PRKX, MTHFR, RAB10, TOMM7, WIPF2, DCK, VCP, BLTP2, ADGRE5, DENND4B, NHSL2, ARPC2, PNPLA6, EIF4EBP2, CHP1, SCIMP, AGTRAP, FMNL1, CD163, HUWE1, ETS2, HLA-DQA1, PTP4A2, STARD7, LRRFIP1, CSF1R, EIF2S3, EVI5, COMT, KHDRBS1, TIA1, IL10RB, NOTCH2, PPM1F, ARAP1, TRAM1, LILRA1, TYK2, RHOQ, NRAS, IL6R, HNRNPF, SIRPB1, NAMPT, ATP5F1E, RBM3, LATS1, AKT1, CACUL1, RPS11, LST1, IMPDH1, RNASEH1, FGR, NADK, MAP3K20, DUSP1, PRKCD, MEFV, RB1CC1, IER5, PTPN18, EIF3K, RGS18, SEC31A, RC3H1, FES, TMED2, MORF4L1, SCPEP1, S100A8, TAPBP, TMEM165, TRPS1, ZNF609, YTHDF3, TMEM154, HEXA, YPEL5, OSBPL11, GAPDH, ZNFX1, CTSB, MAP2K7, BLVRB, WIPF1, RAB27A, STX7, C19orf38, GPBAR1, PLXDC2, ARHGAP4, SLC11A1, LRCH4, MTCH1, MOAP1, WARS1, AIDA, HNRNPH2, RARA, AKAP10, CCT4, UBQLN2, BAZ2A, NFIC, ZFHX3, LRP1, GAPVD1, LRRK2, NUMB, SF3B5, NIPBL, BNIP3L, SCO2, GANAB, RNF138, PTPN6, MPP7, CUX1, PGK1, PRNP, PLXNB2, RRAGC, PTPRJ, PCIF1, NUDT16, CELF2, SRSF7, STING1, TOP2B, NIBAN1, SRSF9, RNH1, SCARB2, REST, HLA-DMA, MVP, AP1M1, MIDN, MAP3K2, BRWD1, TMEM183A, CCNI, PCSK7, ALKBH7, HLA-DPA1, TMEM167B, TCIRG1, RGS19, FBXL20, GRINA, NUP210, AUP1, BCLAF1, FLOT2, ORAI3, SLFN11, HCK, MFF, ITM2B, UBXN6, HADHB, NDUFS1, DENND5A, JUNB, IRAK3, P2RY13, OSCAR, ARRB1, POGK, CTSH, FBL, IGBP1, AGO3, PLAUR, PRKCSH, EMC3, RPS28, TNFRSF1B, BRI3BP, TIMP1, HK1, CRTAP, KCNK6, CCT8, UBA1, LILRB2, PPA1, PTGR3, CTCF, PPP1CB, DSE, GNB2, FOXO3, CYRIA, IL17RA, HIPK3, PPP1CC, ALDH2, RPL26, MTF2, ANP32B, SRSF6, CAPG, AP3S1, SEC14L1, CTDNEP1, YWHAE, EPS15, PRDX1, NDUFA10, PECAM1, LSP1, SBF2, PMAIP1, LRP10, MT-CYB, IGSF6, PLD3, RAP1A, FOSB, PSMD7, RAB7A, RELL1, ARF3, TUFM, ATOX1, PAK1, HCLS1, MPG, WDR11, PPM1A, GRHPR, ETNK1, UBXN7, SETD2, ZNF706, AZIN1, ATG12, RPS6KA4, BCL7B, MGRN1, HNRNPD, RPN2, PABPC4, SGTB, ADGRE2, LYSMD2, ATP2A2, GLG1, ECHDC1, DMXL2, SMDT1, AP1B1, G3BP2, APLP2, EIF4EBP1, HSPA5, MLXIP, MAPK1IP1L, NFYC, IPO5, TNFAIP2, PPP4R3B, PLCB2, ANTXR2, LYL1, RNF130, TRMT1, CTNNB1, HOOK3, SND1, UBE2I, MEF2C, DOCK5, PGAM1, COLGALT1, NQO2, SOAT1, SFT2D2, ITGAE, MED28, ADAR, SAT2, IL13RA1, LAPTM4A, CALU, CFP, TIAM1, SUMO3, TMEM219, AVL9, PUM2, SYNGR2, LYPLA1, EIF3F, ATP6V0D1, CREBBP, STK24, ALKBH5, CAP1, TBL1X, WAC, NUP214, KCTD12, C6orf62, DAZAP2, UQCRQ, HNRNPM, SLC8A1, RIN3, RAF1, MYD88, UBE2J1, ARID1B, ARRDC2, RPL13A, SPTSSA, FOXN3, PHF21A, CNPY3, BID, RBP7, TWF2, ITGAM, CEBPA, STK10, IP6K1, SECISBP2L, SPEN, HELZ, XRCC6, IRAK1, MAN1A1, HNRNPUL2, SELL, CALHM6, GLIPR1, MAPKAPK2, LGALS3, ZFAND3, SUMO2, MKLN1, NUS1, SQSTM1, COX7B, RELT, PIM3, IRS2, SEC23IP, CDIPT, SLC71A2, GLUL, PPP2CA, VPS29, PGD, UHMK1, SIK3, SMARCD2, PIEZO1, RALB, GOLGA7, HSPH1, EIF4G1, FMR1, RPN1, ANXA2, GAK, UBL3, HLA-DQB1, COX5B, EEF1G, NPC2, FBP1, MTPN, BCL11A, ABCB7, TMEM123, NBR1, FAU, ADPGK, SASH3, PRDX3, SLC12A6, HSBP1, SPG11, INTS10, UBA6, SNU13, RBM15B, ELOVL5, SETX, RBM7, WIPI2, TIMP2, CCNDBP1, OAS1, YWHAG, UQCRC2, ATXN3, ACTG1, ATXN7, SRP72, BNIP2, GNAQ, ZNF791, UBE2E1, HERPUD2, MAN1A2, JAZF1, PITPNM1, UBA52, FIS1, TWF1, CERK, GNA13, DPH3, CITED2, TMSB4X, HIPK2, TNFRSF1A, CLEC7A, MKRN1, LRPPRC, CELF1, BRD3, CYB5R4, SNF8, NXF1, WASHC2C, OSBPL8, CD84, ATP6V1B2, MARCHF1, CMTM6, EDEM3, CTSD, CCNC, P4HB, SLCO3A1, PTAFR, KLF4, AHCYL1, TENT2, LRRC25, RNF220, CD4, RCC2, ZEB2, LYN, BTK, INTS6, ERBIN, NFAM1, KLF10, GRK3, MBD2, LGALS1, SMCO4, BRWD3, MBOAT7, SUSD6, SELPLG, M6PR, PTTG1IP, HIGD2A, SLC66A3, THEMIS2, CAPN2, MPP1, BCL2L13, HNMT, VMA21, CCDC88B, RTN4, CD37, ENTPD1, FAR1, USP22, LGALS9, HLA-DRA, SP100, SPECC1, PCBP2, GAS7, SPOPL, PIGS, CSDE1, AP2M1, MIDEAS, TRPM7, BLCAP, EIF1B, FGL2, CRTC3, CAB39, NDUFA11, PILRA, NAGA, ZBTB7A, SLC38A10, UQCRC1, MS4A7, S100A9, SCAMP4, ATP6AP1, FNIP1, SYK, SYNCRIP, MAP3K1, ARHGAP17, TMC8, BAZ2B, BRD2, PTBP3, FTH1, ANXA5, VOPP1, IRF9, S100A6, TERF2, SLC25A24, UFM1, RNASET2, PBX2, FNDC3B, ACO2, TTC3, PRPF40A, ARPC1B, TSPO, MGST3, ZNF385A, PYGL, LTAP1, GLRX, NDFIP1, TMEM14B, TPI1, USP7, LARP1, CEP350, SLC2A6, TMEM59, WDFY2, JAK2, SELENOT, WWP2, SLC2A3, TNFAIP3, SNX17, CAPZA1, BAG1, SNX27, YBX3, HSPA9, TTC17, HTATSF1, DKC1, GNB4, PLP2, LSM12, AP2S1, SAMD4B, INPP5D, CHMP1B, ITPR1, ARID3A, CSF3R, PLEKHB2, HERPUD1, ANXA7, DDX3X, PSMB4, ZMIZ1, SLC15A3, TXN, GAPT, CEBPB, EHD4, MAP3K3, EIF3H, ARL4A, ATP6V1A, TLR8, RNF38, ZBTB4, PPP1R15A, SNX5, XPO6, ZC3H7A, GOLPH3, SNX18, GBP4, TAOK1, RHOA, LILRA2, TBL1XR1, TAB2, GMFG, ATP11A, YWHAQ, GAA, RAD21, GMIP, KPNB1, UNC119, SMARCA4, SKAP2, ANKHD1, SLU7, SHKBP1, GDI2, CYFIP1, GABARAP, RTN3, NCF1, RP2, CD300E, TUBA1B, CAPNS1, DCAF7, ATG16L2, WDR74, MACROH2A1, SERPINA1, ATF6, PSAP, CCDC6, LPXN, SPG21, LAMTOR2, SF3A1, RNF166, BLVRA, TSN, MAN2B1, NCKAP1L, FPR1, STXBP2, PRELID3B, BBX, TSPYL1, ADA2, HLA-DPB1, MSL2, RELA, ISG20L2, UBE2D1, KMT2C, OGFRL1, LCP2, MYO9B, SRSF2, SNN, CERT1, MNDA, PIAS1, IPO8, SLC35E1, ATP5MC3, ABHD2, SLC25A3, CLTC, DIAPH1, KLF7, CPVL, NUP58, ROCK2, ATP6V1H, STRADA, JUN, PDXK, LITAF, AIF1, CCNY, PTEN, AHNAK, PKM, ZMAT3, GSTO1, ZC3H13, NDE1, RPL41, BST1, PPP1CA, MCMBP, UBQLN1, WDR26, ARRB2, LAMP2, PAFAH1B2, CTSS, MAP3K5, CTNNA1, RSU1, ZNF467, SMAD3, MAST3, RNF13, RPLP1, PLSCR3, PDLIM5, NFKBIZ, FGD4, RPL7, ACTB, CPD, MARCHF7, SERINC3, KLF6, DCAF16, NAGK, PDS5A, RNF139, B4GALT1, ROCK1, GPS1, RETREG2, MTMR6, SMIM26, UQCRH, FOXP1, OS9, TMEM33, PXK, EXOC5, AFTPH, PLBD1, ADAM8, COX7A2, EMILIN2, CST3, RBBP6, GNB1, IQGAP1, AP5B1, NRGN, GCA, MED15, TOB1, RPS27, SULT1A1, MSL1, P2RY8, RAB32, WBP1L, UQCRFS1, ANO6, COPA, VAMP3, APAF1, YIPF4, PUM1, IFRD1, OAZ1, MAP4K4, ATP6V0C, GSK3B, ADD3, POLR1D, EIF1, IDH3G, JUP, SEPTIN2, DDX5, NINJ1, AP2A1, RABL6, SLC31A2, RPA1, NUDT3, NPTN, AGO1, SCAMP2, RNPS1, GRK2, SCLT1, CD48, MRPL16, ADNP, FLNA, PCBP1, SCYL2, PDE12, CD86, SULF2, NAA50, CASP1, PICALM, VAPA, LRRC8D, CTBP1, POLE4, RNASE6, CD300LF, ZDHHC20, TNFSF10, RPS16, WNK1, EPN1, CD33, MED17, EIF3E, UQCRB, ZNF280D, SMIM14, TALDO1, SRSF4, RAB31, IFI30, MID1IP1, CERS6, ABHD5, STX12, RASSF3, ANXA11, OXR1, SERTAD2, NCOA1, MED13L, KIAA2013, ACSL4, TENT5A, LAMP1, RNF114, CANX, SLC43A2, RPL4, SNX3, RAC1, TNRC18, RAB3D, UBA2, PPP2R1A, ZYG11B, SRSF11, LDHA, ZYX, LIPA, XIAP, SLC25A5, KARS1, HRH2, LYZ, LACTB, TBXAS1, DGAT1, MGST1, LRRC8C, SBNO1, PLXNC1, VCAN, HM13, GNAS, ZNF277, RXRA, EIF4B, TSPAN14, EFCAB14, SH2B3, WBP2, ZFP36L1, FAM120A, BIRC2, MAPKAPK3, PFDN5, PDP1, COX4I1, ASAP1, TRIOBP, NNT, CD93, KCNE3, CREG1, MGAT1, SPI1, ERP29, PDS5B, GM2A, RASSF2, ASXL2, ACAP2, CMTM7, COMMD6, SECTM1, JUND, CORO7, PDCD6, CTDSP2, PNPLA2, HIPK1, PIK3AP1, DNAJB1, ARIH1, CTSA, CLNS1A, LSM6, CD74, RTRAF, EID1, POLR2J3, MOB1A, DAPP1, MIS18BP1, LTA4H, HECTD1, ANKRD13A, SPPL2A, CCPG1, TMX1, TLR4, EIF4A2, SLC6A6, KCTD20, JAML, TRAPPC5, PPP1R10, LYST, SAMHD1, UQCR11, FKBP5, PTBP1, DPYSL2, TRAPPC12, DNAJC5, MARCKS, AHR, MPRIP, ARPC4, NUP62, MPEG1, PHKB, ARHGAP27, EIF3I, LY96, FLII, FTL, NUDT4, CLIP1, NR3C1, FCGRT, ACTN1, PRAM1, FLI1, GASK1B, PLEKHO2, C5AR1, ZC3HAV1, ITGA5, CUL4A, DICER1, POLR2L, HLA-DMB, MAPK14, PRKCB, ATP5MG, CKAP4, STAT5A, PSMA4, PRKACA, IRF8, EVI2A, ENO1, OTUD4, GPI, TP53, PGPEP1, RPS9, WDFY1, TMT1A, SLC40A1, SLC24A4, DENR, LIMS1, YPEL2, MAP2K3, CNN2, SARAF, ZKSCAN1, FBXW2, SYPL1, POLR2A, RPL15, GHITM, ATL3, ICAM3, KHSRP, MAT2B, CHCHD5, ATP5MJ, NCF4, GRB2, NFKBIA, SPOP, STX11, HMOX1, PLIN2, PPP3R1, SEC11A, NAPRT, PNKD, TLR2, PLSCR1, TAF1, GSTP1, TMEM248, PLEKHO1, CEBPD, IDS, RPS6KA3, FRY, HLA-A, SLC25A46, ZNF281, S100A11, NAA38, AURKAIP1, CORO1C, CCDC88A, SLC25A6, PHIP, CAPZA2, NAAA, KIF5B, SEC61A1, S100A4, MS4A6A, UBE2N, ENY2, CALM3, TMEM167A, UNC93B1, TUBB, RPL18A, COX7C, QKI, GDE1, ISCU, SYMPK, CD36, HMGA1, UBE2K, COTL1, XAF1, SPTLC2, PSEN1, MIB1, CHMP3, SH3BP2, NPLOC4, MT-CO1, FEM1B, ACTR3, METTL9, POU2F2, SERPINB6, RBM47, PFKL, IQGAP2, EIF4A1, CD69, RSL24D1, STK17B, ERCC1, ERH, RPS17, CD68, OAZ2, RHOB, ZNF106, CTSZ, ATP6AP2, PDIA6, CIITA, SEC16A, TTYH3, ZBTB44, GLB1, IREB2, PRMT2IP, NACA, ZDHHC7, IFNGR2, SERP1, HEXIM1, MYH9, KDM5B, EVI2B, VTI1B, CLEC4A, FCN1, SDHB, TOR1AIP1, VASP, ANKRD11, SAT1, CCNT2, LAT2, MAP7D1, ICE2, ATP6V1F, ERV3-1, CNOT8, ARID1A, SCAF8, CMIP, CNBP, MRPL37, PABPC1, PAG1, MED13, GIT2, GRN, BAZ1B, COXFA4, PLEKHA2, HLA-B, DAXX, FBXO7, SOD2, PRRC2A, EIF3A, UBE2D3, KLF9, EEF1A1, LILRA5, GRSF1, CSTA, POU2F1, RGS2, RBM14, CD44, HLA-DRB5, MAFB, GLUD1, RPS18, ASAH1, CYBB, RPL39, TMF1, PPP1R9B, HVCN1, S100A12, ARF6, AGPAT3, TYMP, HDAC2, CARD19, NAIP, WSB1, TM2D1, FOS, ARL5A, LGALS8, GAR1, ZFP36L2, SORL1, MAPRE2, RBM12, CGAS, TUBA1A, ABTB1, NIPSNAP2, RNF141, CD14, ALOX5, CNOT2, SSR1, KPNA4, ATXN2L, BACH1, RNF41, ANKRD13D, TET2, SLC7A7, DDT, TOMM20, DENND6A, SDCBP, SNAP23, PDCD6IP, GGA3, TPP1, SPNS1, CD302, APOL3, SF1, SH3BGRL, RILPL2, TMEM127, CHTOP, CAMK1D, COX8A, BAG6, RPS21, NDUFS6, MRTFA, PGLS, PYCARD, UBA3, FKBP15, MYO5A, YLPM1, RICTOR, DCP1A, ZSWIM6, MFSD12, ATP5PD, DUSP6, EIF3L, RPS29, GNAI2, CFD

Column: 13059_2024_3219_MOESM3_ESM.xlsx-Central_Memory_CD4_T_cells_UP-Differentially_expressed_DE_genes_between_fixed_and_fresh_human_PBMCs_separated_by_cell_population
Genes (24): H1-10, LIME1, MT-ND4, MT-ND1, KLF2, MT-CO3, MT-ATP6, PLCG2, CYBA, MT-ND6, MT-ND4L, MT-ND2, MT-ATP8, GIMAP7, LUC7L3, CDK11A, MT-ND3, S100A9, TMEM160, ARGLU1, RPS10, MT-ND5, ZRANB2, LYZ

Column: 13059_2024_3219_MOESM3_ESM.xlsx-Central_Memory_CD4_T_cells_DOW-gene
Genes (29): CXCR4, RPL41, RPS27, RPL13A, RPL28, RPS21, HBB, DUSP1, RPS9, RPS16, RPL23A, MT-CO1, HLA-C, JUN, FOS, RPL21, RPS29, NFKBIA, RPL3, RPS28, RPS5, PPP1R15A, EEF1G, RPS18, RPL15, RPL37A, RPSA, HBA1, HBA2

Column: 13059_2024_3219_MOESM3_ESM.xlsx-Classical_Monocytes_UP-gene
Genes (417): BRI3, PARK7, BNIP3L, TMED9, TMEM50A, DDX46, IAH1, MRPS12, STAT6, USP15, RAD50, SMCO4, ITGB2, RNPC3, C14orf119, COX17, CD63, MIS18BP1, TMEM160, TMA16, KDELR2, SELENOW, B3GAT3, EIF5B, CPQ, ERICH1, JOSD2, PRP4K, MRPL39, NDUFA7, MARCO, NUDCD2, STX10, PPP2R2A, CD47, COX16, TYROBP, ZRANB2, SYTL1, BTF3L4, ARL3, PHB1, TRAPPC4, SPAG9, GIMAP7, CYSLTR1, PLEKHJ1, PPIB, ARID4B, AIP, GPS2, MRPL58, DAD1, GIMAP4, TTC19, CCDC12, FRG1, FCN1, HAX1, NDUFC2, LEPROTL1, RPS19BP1, N4BP2L2, ATP5F1C, CD46, APOBR, TLK2, WAPL, ROCK1, C19orf53, DPYD, PSENEN, KLC1, DCAF7, PFDN2, FSAF1, WASHC3, MAP3K12, HMGXB3, TRMT6, C18orf32, COA3, IFI30, SEM1, RER1, RBM39, MT-ND5, ELOF1, TAOK3, EIF2S2, KLF13, DCP2, GOLGB1, TMPO, CCDC144A, CDK13, RRP36, CD52, LUC7L3, PPIL4, GALNT11, AASDHPPT, CCT7, LILRB2, PSMD8, SMIM7, MT-ND4L, PYGL, NOL7, CACYBP, PAFAH1B1, SNRPD3, RASGRP2, PA2G4, LSM5, SMCHD1, SRRD, B2M, ARID2, TNFAIP2, CTSH, NOL12, SSB, DYNLRB1, VPS35, NR1H2, GIMAP8, ARF1, ARGLU1, BUD31, ARPC5, MXD4, SRSF9, AKAP8L, CWC25, SUMO1, CDK11A, DCTN3, TNFAIP8, BTG1, LBR, MRPL40, EIF6, FAM89B, PHF3, SH3GLB1, NDUFAF8, FBXW5, ASCC3, NT5C, DRAP1, TIPE2, RPAIN, IGSF6, MGST2, MED4, MT-ND2, FRAT2, FDPS, ARHGEF2, THRAP3, XRCC5, MT-ATP8, CCDC85B, EVI5, RBMX, OSTF1, PKN2, RFC1, MRPS21, CDC37, SCAND1, CRCP, SEC11C, TPGS1, DYNC1I2, SH3BGRL3, WDR70, RETN, EHBP1L1, TATDN3, TMEM11, LSM4, H4C3, ICE1, CCDC107, DCTN2, APIP, RTRAF, MT-ND6, RSBN1L, CSTB, PEBP1, IRF2, EIF2AK4, ECH1, SLC25A13, PFN1, MIER1, MT-ND4, LGALS3, PGP, LRMDA, PEPD, CNOT7, TRAF3IP3, SLC75A1, LSM10, KGD4, JTB, PRH1, CMPK1, MAP2K2, TCHP, ANAPC15, KLHL24, MYD88, ORMDL1, SSBP1, FAM32A, HBA1, SEPTIN7, IFITM3, TPP2, C1orf56, NDUFB6, CYBA, CNTLN, ARPC3, HRH2, ZRSR2, TGFB1, MPHOSPH8, PTOV1, TARS1, CST3, NUDC, RALBP1, FXYD5, SMG6, ELOC, CHCHD1, UTRN, ACAP1, CDK11B, NDUFS3, SULT1A1, DNPH1, GLOD4, ITSN2, SLC39A1, BRD7, S100A11, HSDL2, ZNF141, RAB2A, TMBIM4, HBA2, GADD45GIP1, NBEAL1, NCF4, CYB561A3, CHD9, OCIAD1, CCNL1, ZFC3H1, GAA, FAM13A, ANAPC11, ARL8B, ARFGAP2, NDUFB9, TUT7, TMEM179B, MRPL43, UQCC2, CCDC57, EIF4EBP3, LPCAT2, ARL5A, CCDC137, TAF1D, ATG7, RBPJ, COMMD5, ANP32E, ATP9B, CEP63, SAP30BP, IDH2, MGST3, DDX24, CHPT1, RRBP1, UBR2, POLR2I, NDUFC1, SLC4A1AP, RIT1, COPS5, BID, ESYT1, TNFSF12, CYC1, PSMB10, STX16, PNN, IDI1, OGFR, RIOK3, PPP1R14B, TRAPPC10, EMC2, FUNDC2, PAXX, JMJD1C, USF2, STK38L, KAT8, PPM1G, SLTM, CSNK1G2, ABHD17A, UBE2L6, TLK1, LMAN2, SNRPB2, KIN, IDH3A, NDUFA9, SRRM2, GTF2A2, VPS25, FOLR3, NRDC, CWC22, SIRPB1, ADI1, PARVG, LIMD2, COA4, SPAG7, BANF1, SNRPD1, UBE2J2, TANK, TCF25, MT-ND1, SNW1, VPS4B, PDLIM2, TGS1, FKBP4, PPP1R7, MT-CO3, CHD2, FAM204A, TMBIM1, CLINT1, SDF4, UTP11, GOLGA4, IGFLR1, PPP1R12A, REL, PRPF38B, CEP170, LDHA, RBM33, FAAP20, TFAM, SIVA1, TMCO1, TRAPPC1, ACAA2, CLNS1A, NDUFA12, CFD, INO80E, SAP30, MARK2, ACADVL, CISD3, MT-ATP6, CD300C, CCT5, ELF1, ACIN1, PPA1, CPNE1, HNRNPR, EAPP, PRMT2, CHD6, EZR, VPS29, H3-3A, MYDGF, AGTPBP1, APBB1IP, NUDT5, BORCS7, LSM1, NCBP2AS2, BIRC6, PHF14, CNPY2, SUCLG1, BRD9, UPF2, PPWD1, CHCHD10, HBB, SNRPC, SRP14, POP5, TOP1

Column: 13059_2024_3219_MOESM3_ESM.xlsx-Classical_Monocytes_DOWN-gene
Genes (331): PTP4A2, FOXP1, KHDRBS1, ZFP36, SLC7A7, GNB2, EIF1, RPL41, AKR7A2, LILRA5, ADGRE5, C6orf62, RPS29, LYPLA1, SF1, NONO, QKI, DPYSL2, RPS21, WBP11, CALM3, COPS3, SFPQ, HLA-B, UBE2Z, LSM14A, CD164, MAPK14, TMED10, ATP5PB, FUS, IGBP1, HERPUD1, TACC1, RAB21, RAB7A, MT-CO1, MYG1, ITGAM, RPL7, MARCKS, FTH1, PSMD2, ZFP36L2, NDFIP1, NFKBIA, SIAH2, ACTR3, GRK2, RXRA, RPS9, UBE2B, NFE2, ATP5F1A, JUND, MRPS11, ANKRD10, AP3D1, TMEM123, RPS14, NELFE, UQCRFS1, RNASE6, SEPTIN9, SELENOT, MBNL1, ZBTB7A, ACTR2, SYK, MKRN1, PCBP1, GUSB, ADD3, SQOR, YPEL5, NOP56, UBA52, SNRPE, PBDC1, ZEB2, CASP1, ACTB, ADAM10, KLF6, RPS6KB2, PCBP2, CCNI, GNS, PCNP, KLHDC2, FAM120AOS, RBM17, RABL6, ARF6, ARF3, PSMB2, TTC3, TSC22D3, CYRIB, RBM47, PPT1, TOM1, RBBP4, STARD7, JUNB, SRSF7, MORF4L1, IFNAR1, GPATCH8, LPGAT1, CAT, FKBP1A, KLF10, NR4A2, ENY2, SNX10, BCAS2, LITAF, KCTD12, TNFRSF14, RPL27, PPP6C, ZNF581, DEGS1, ARL2BP, JUN, ATP5F1E, MEAF6, CAPZA1, MSL1, POLR1D, EEF1A1, TRAM1, FAM120A, THAP7, BICD2, PTEN, MCL1, SPN, PCMTD2, RUFY1, HSPA8, MACROH2A1, RPS19, ATP6V0D1, NUDT3, PTBP3, CDC42SE2, EIF3L, LRCH4, SOX4, WDFY2, CHST15, ZDHHC3, ATF4, GDI2, FGR, YME1L1, TUBA1A, LFNG, RPL26, HAT1, RPS27, EIF4A1, RPL13A, TRIM56, ANTKMT, GSTO1, SMARCE1, TRA2B, TMEM248, MYADM, HP1BP3, YWHAZ, EDEM3, VCL, RPS18, DENND4A, APP, CD4, EXOC7, TRIM38, FES, RPL37A, MLX, SAMHD1, NFAM1, CSDE1, GTF2I, LAPTM4A, BCL7C, TOMM7, ZC3HAV1, SIPA1, MRPL51, KLF4, RCOR1, KPNB1, SPEN, AFTPH, PTPN18, COMT, SNX5, RAB1A, UBE2D3, EIF3D, CHURC1, HOOK3, PPP2R5C, TLE4, ADA2, TMEM33, RNF130, BRD4, UBE4A, WIPF1, FIP1L1, CMTM6, SNX27, TMEM141, PIAS1, TPP1, AHNAK, ZNHIT3, CAPZB, CNDP2, TAPBP, RPL4, CRTAP, NUDT21, CTNNB1, CDC50A, EIF3M, LRRFIP1, ZFP36L1, CHMP2B, CTSB, KMT2A, DDX3X, CSK, NDUFB1, BAG1, RPL21, MBOAT7, SMIM29, PSMD4, FOSB, CTDNEP1, FOS, SERPINA1, PTRHD1, CNPPD1, KIF22, DUSP6, GPBP1L1, PRCP, CYBRD1, SPG21, EEF2, DAZAP2, TNFRSF1A, HNRNPH3, SASH3, BCLAF1, TLR2, PRKAR1A, PAPOLA, PGD, FPR1, WDR1, SSR1, SNX17, DPY30, CSNK1A1, GIT2, SSR3, PSMC3, PET100, UCP2, RPL28, ROGDI, NDUFS2, EIF4H, CDK12, CYCS, SVBP, IDS, VAV1, ANKRD28, MPG, EEF1G, INTS6, TUBB, RPN2, ETF1, TNS3, CD44, SLC35B1, IDH3B, DUSP1, IQGAP1, CIMAP1B, PGRMC1, COTL1, RPL17, EIF2S3, ARPC4, ZNF207, EIF3A, CCNY, ZNF385A, YIPF4, RPS28, METTL9, ARHGEF40, IFITM2, IRF2BP2, CCNDBP1, RSL1D1, EIF4B, PRKCB, RPL39, PSAP, MKNK1, EVI2A, HM13, RANBP1, COPZ1, COMMD9, CMTM7, PSMC5

Column: 13059_2024_3219_MOESM3_ESM.xlsx-Cytotoxic_CD8_T_cells_UP-gene
Genes (28): RPS10, MT-ND3, MT-ND5, ZRANB2, MT-ND2, MT-ATP6, MT-ND6, TENM1, HBB, RBM34, HBA1, NUCLEOLIN, HBA2, CYBA, ARGLU1, S100A8, MAP2K2, SMG6, LIME1, H1-10, LUC7L3, LYZ, MT-ATP8, MT-ND1, ABHD17A, PLCG2, KLF2, MT-ND4L

Column: 13059_2024_3219_MOESM3_ESM.xlsx-Cytotoxic_CD8_T_cells_DOWN-gene
Genes (16): RPS28, DUSP1, MT-CO1, RPL3, RPS27, RPS21, FOS, RPL15, CXCR4, RPS18, RPL28, RPS29, RPS14, RPL37A, MT-CYB, RPL13A

Column: 13059_2024_3219_MOESM3_ESM.xlsx-Effector_Memory_CD4_T_cells_UP-gene
Genes (33): GIMAP4, RPS10, GOLGA8B, PTPRC, LYZ, LIME1, LUC7L3, MT-ND1, MT-ATP8, TCF25, HBA1, CREBZF, CYBA, S100A9, MT-CO3, ARGLU1, MT-ND3, ZRANB2, HBA2, PAXX, MT-ND2, MT-ATP6, MT-ND5, DDX24, HBB, PLCG2, PABPC4, S100A8, USP15, MT-ND4L, MT-ND6, KLF2, H1-10

Column: 13059_2024_3219_MOESM3_ESM.xlsx-Effector_Memory_CD4_T_cells_DO-gene
Genes (28): MT-CYB, HLA-C, EEF1G, NFKBIA, RPL3, RPS18, DUSP1, JUNB, RPS28, RPL15, RPL41, RPS21, RPL19, FOS, CXCR4, RPSA, MT-CO1, RPS27, EIF4A2, HLA-B, RPL37A, RPL13A, RPL23A, HLA-A, FOSB, CD69, RPS29, SF1

Column: 13059_2024_3219_MOESM3_ESM.xlsx-gdT_cells_UP-gene
Genes (7): MT-ND4L, MT-ATP8, HBA1, HBA2, MT-ATP6, HBB, MT-ND5

Column: 13059_2024_3219_MOESM3_ESM.xlsx-Intermediate_Monocytes_UP-gene
Genes (6): MT-ND6, MT-ATP8, HBB, MT-ND4L, MT-ND5, CYBA

Column: 13059_2024_3219_MOESM3_ESM.xlsx-MAIT_UP-gene
Genes (17): ZRANB2, MT-ND1, MT-ND5, MT-ATP6, CYBA, MT-ND3, LYZ, RPS10, MT-ND6, MT-ND2, PLCG2, NUCLEOLIN, MT-ND4, MT-ND4L, MT-CO3, MT-ATP8, ARGLU1

Column: 13059_2024_3219_MOESM3_ESM.xlsx-MAIT_DOWN-gene
Genes (24): HBA1, FOSB, JUNB, RPL15, CXCR4, HBB, MT-CYB, RPL3, HBA2, EEF1A1, DUSP1, RPL37A, PPP1R15A, RPS29, NFKBIA, RPL28, FOS, DNAJB1, RPS18, JUN, RPS27, RPS21, TOB1, MT-CO1

Column: 13059_2024_3219_MOESM3_ESM.xlsx-Memory_B_cells_UP-gene
Genes (7): MT-ND4L, MT-ATP8, MT-ND5, HBA2, HBB, HBA1, CYBA

Column: 13059_2024_3219_MOESM3_ESM.xlsx-Naive_B_cells_UP-gene
Genes (7): MT-ND4L, PLCG2, CYBA, HBB, MT-ATP8, MT-ND5, HBA1

Column: 13059_2024_3219_MOESM3_ESM.xlsx-Naive_CD4_T_cells_UP-gene
Genes (28): STX16, HBB, HBA2, PLCG2, MT-ATP6, SMG6, MT-ND3, CREBZF, KLF2, MT-CO3, MT-ND5, MT-ATP8, MT-ND1, MT-ND4L, ARGLU1, LIME1, ZRANB2, CYBA, RPS10, LUC7L3, MT-CO2, LYZ, TRIM73, MAML2, HBA1, MT-ND6, S100A8, MT-ND2

Column: 13059_2024_3219_MOESM3_ESM.xlsx-Naive_CD4_T_cells_DOWN-gene
Genes (26): PABPC1, RPS15, RPS21, MT-CO1, RPS18, MT-CYB, RPL13A, TUBA1A, CXCR4, RPL38, RPS16, RPL15, EEF1A1, JUN, EIF4A2, EEF1G, DDX5, RPL3, RPS27, SF1, RPL37A, RPS6, RPL19, RPS29, RPS28, RPL28

Column: 13059_2024_3219_MOESM3_ESM.xlsx-Naive_CD8_T_cells_UP-gene
Genes (30): CREBZF, MT-ND5, MT-ND4, RPS10, HBB, S100A9, MT-ND4L, LIME1, HBA2, ARGLU1, HBA1, TRIM73, MT-ATP8, ZRANB2, MT-ND1, LUC7L3, PFN1, TMEM160, MT-ATP6, TCF25, MT-ND6, MT-ND2, LYZ, MT-CO3, CYBA, MT-ND3, KLF2, PLCG2, GIMAP7, MT-CO2

Column: 13059_2024_3219_MOESM3_ESM.xlsx-Naive_CD8_T_cells_DOWN-gene
Genes (28): RPS14, RPS18, EEF1G, RPL13A, MT-CO1, RPS11, RPS29, RPS21, RPS27, RPS9, RPS16, RPS6, RPL28, DDX5, CXCR4, RPL11, EEF1A1, RPL3, RPL27, RPL19, RPL15, RPL18, RPSA, JUNB, RPL37A, RPL39, DUSP1, RPS28

Column: 13059_2024_3219_MOESM3_ESM.xlsx-NK_cells_UP-gene
Genes (41): HBB, BRD7, LYZ, LIME1, XRCC5, ARGLU1, MT-ND2, MT-ND6, MT-ND4, LCP1, NRDC, MT-ND1, CHIC2, LUC7L3, MT-ND4L, HBA2, ABHD17A, ZMAT2, UBE2M, GABARAP, MT-CO3, NUCLEOLIN, PLCG2, KLF2, CYBA, YWHAZ, RPS10, TPM3, TMEM160, RAB8B, H1-3, MT-ATP8, MT-ND3, ZRANB2, HBA1, MT-ATP6, SYNRG, HP1BP3, CX3CR1, MT-ND5, IRF2

Column: 13059_2024_3219_MOESM3_ESM.xlsx-NK_cells_DOWN-gene
Genes (16): MT-CYB, JUNB, MT-CO1, FOS, GZMM, ZFP36, RPS27, RPS29, HLA-B, RPL15, CTSW, IL2RB, DUSP1, HLA-A, HLA-C, ACTB
